Paper: PMC8586679
Gene lists read by software from the paper's tables and supplementary files (Rummagene). Names were converted to human gene symbols, whatever the organism studied; row order is not kept.

Column: CAS-112-4627-s005.docx-1-Unnamed_0
Caption: the half maximal inhibitory concentration (IC50) values of six anticancer agents was assessed (Table **S1**)  Table S1‐6  Click here for additional data file
Genes (48): AMZ2, SP2, HLF, UBE2Z, PSMD3, SNF8, UTP18, MKS1, BRIP1, RAD51C, MTMR4, PSMC5, PNPO, HELZ, MAP3K3, BECN1, PHB1, SNX11, HROB, BRCA1, SMURF2, PSME3, TEX2, NOL11, CALCOCO2, COX11, CA10, RPL27, CCDC47, TOM1L1, WIPF2, FAM117A, COIL, LRRC59, SLC35B1, RAB5C, PDK2, MPP2, ANKRD40, ETV4, USP32, POLG2, PSMD12, FTSJ3, ATP5MC1, TLK2, TRIM37, SUPT4H1
